Paper: PMC9296881
Gene lists read by software from the paper's tables and supplementary files (Rummagene). Names were converted to human gene symbols, whatever the organism studied; row order is not kept.

Column: jir-15-4013.nxml--Gene_Markers
Caption: exhaustion in BRCA. COTL1 expression was strongly correlated with 94.8% immune cell gene markers (**Table 4**)  Correlation Analysis Between COTL1 and Relate Genes and Markers of Immune Cells in BRCA by TIMERPurityPCD8ACD8BCD3DCD3ECD2CD19CD79ACD86CD115 (CSF1R)CCL2CD68IL10INOS(NOS2)IRF5COX2(PTGS2)CD163VSIG4MS4A4ACD66b(CEACAM8)CD11B(ITGAM)CCR7KIR2DL1KIR2DL3KIR2DL4KIR3DL1KIR3DL2KIR3DL3KIR2DS4HLA-DPB1HLA-DQB1HLA-DRAHLA-DPA1BDCA-1(CD1C)BDCA-4(NRP1)CD11c(ITGAX)T-bet(TBX21)STAT4STAT1IFN-γ(IFNG)TNF-α(TNF)GATA3STAT6STAT5AIL13BCL6IL21STAT3IL17AFOXP3CCR8STAT5BTGFβ(TGFB1)PD-1(PDCD1)CTLA4TIM-3(HAVCR2)GZMBLAG3PDL1(CD274)
Genes (44): BCL6, CCL2, CCR7, CCR8, CD163, CD19, CD2, CD3D, CD3E, CD68, CD79A, CD86, CD8A, CD8B, CTLA4, FOXP3, GATA3, GZMB, HLA-DPA1, HLA-DPB1, HLA-DQB1, HLA-DRA, IL10, IL13, IL17A, IL21, IRF5, KIR2DL1, KIR2DL3, KIR2DL4, KIR2DS4, KIR3DL1, KIR3DL2, KIR3DL3, LAG3, MS4A4A, OCA2, STAT1, STAT3, STAT4, STAT5A, STAT5B, STAT6, VSIG4
